Paper: PMC4001700
Gene lists read by software from the paper's tables and supplementary files (Rummagene). Names were converted to human gene symbols, whatever the organism studied; row order is not kept.

Column: v1.xml-Table_1-Gene_name
Genes (12): ABCA1, ACACA, ACSL5, CCL2, CD36, CD68, FABP5, FASN, HMGCR, IL6, SCD, SREBF1
